Source: Rummagene, which extracts columns of genes from supplementary tables. Genes are given as human symbols even where the study used another organism, and not in the table's order.

Genes (77): ACADS, AKR1B1, ALPK3, AMOTL2, ANXA1, APOO, ATF3, ATIC, CAND1, CAT, CDH13, CLIP1, CLTC, COQ5, CSDE1, DDIT4, DDX1, EEF2K, EIF4B, ELN, EML1, FAH, FASN, FLYWCH1, GOT1, GRB2, HCCS, HEY1, HNRNPA1, HUWE1, ITPRIP, KLF4, KLF9, KLHL41, KYAT1, LMNA, LRPPRC, MYBPC1, MYBPC2, NACA, NDUFB5, NDUFS1, NDUFV3, NEB, NIPSNAP2, NIT2, NT5C1A, NTAN1, P4HB, PDE4B, PDHA1, PDLIM3, PER1, PFKFB3, PFN2, PHKA1, PITPNA, PPP1R2, PRDX1, RPS4X, RTCB, SFPQ, SLMAP, SMTNL2, SPTB, SYNM, SYNPO, SYNPO2, TACC2, TNNT1, TRDN, TXNIP, UBA3, UCHL1, UCHL3, UNC45B, VDAC3
Column: 12864_2021_7758_MOESM2_ESM.xlsx-Sheet1-Gene
Caption: A total of 7**2**  Additional file 2. Coding Single Nucleotide Polymorphism analysis of mapped gene IDs from DEG and DEP failed to find any cSNPs associated with the MFM phenotype in 8 MFM and 8 control WB

Genes (95): ACADS, AKR1B1, ALDH6A1, ALPK3, AMOTL2, ANXA1, APOO, ATF3, ATIC, BCAP31, CAND1, CAT, CDH13, CLIP1, CLTC, COQ5, CSDE1, DDIT4, DDX1, EEF2K, EIF4B, ELN, EML1, FAH, FASN, FLYWCH1, GADD45G, GLOD4, GOT1, GRB2, HCCS, HEY1, HNRNPA1, HUWE1, IMPDH2, IPO7, ITPRIP, JPH1, KLF4, KLF9, KLHL41, KYAT1, LMNA, LRPPRC, MAP1A, MYBPC1, MYBPC2, NACA, NDUFB5, NDUFS1, NDUFV3, NEB, NIPSNAP2, NIT2, NT5C1A, NTAN1, P4HB, PDE4B, PDHA1, PDLIM3, PER1, PFKFB3, PFN2, PHKA1, PITPNA, PNRC1, PPP1R2, PRDX1, PSMD11, RNH1, RPL21, RPL7, RPS3, RPS4X, RPS9, RTCB, S100A1, SFPQ, SLMAP, SMTNL1, SMTNL2, SPTB, SYNM, SYNPO, SYNPO2, TACC2, TNNT1, TRDN, TST, TXNIP, UBA3, UCHL1, UCHL3, UNC45B, VDAC3
Column: 12864_2021_7758_MOESM2_ESM.xlsx-Sheet1-GeneInterest

Genes (91): ABCC1, ACTC1, ADAMDEC1, ADGRG5, AHSA1, ANGPTL4, APBA3, APOA1, APOB, APOO, ARPP19, ATF4, ATP5F1D, ATP5MG, BSCL2, CA1, CCDC13, CDC42, CHAC1, CISH, CLEC4E, COL12A1, COPA, CPN2, CSRP3, DHTKD1, DMTN, ENO2, F5, FAM114A2, GAA, GALNT13, GCLM, HBB, HCCS, HMOX1, HOMER2, HOXB5, ID1, IL18RAP, INPPL1, LAGE3, LIMCH1, LMOD1, LRRC7, MACROD1, MAMDC4, MAPT, MIX23, MRLN, MYH1, MYH13, MYH15, MYH6, MYL1, NDUFA11, NEDD4L, NMNAT3, NR4A2, OAZ1, PARK7, PDK4, PELO, PHKB, POMC, PPP1R3C, PRKAB2, PRMT5, PSMD9, PSPC1, RCSD1, RPL10, RPL36, RPS19BP1, SCD, SCN2A, SERPINC1, SGTA, SH3BGRL3, SLC25A25, SLC4A1, SMDT1, SPNS3, TCHH, TF, TFRC, TNNT3, TPBGL, TRAPPC5, TSLIG3C, XPNPEP1
Column: 12864_2021_7758_MOESM7_ESM.xlsx-Global_Enrichment_Top_CIA-GO_Biological_Processes
Caption: biological processes, lipoprotein particules for cellular component and ferroptosis for KEGG pathways (Additional File **7**)  Additional file 7. Co-innertia analysis and enriched pathway data file [105–107, 109, 114, 115]

Genes (18): APOA1, APOO, BCAP31, CAT, EEF2K, EIF3C, FGA, FGB, FGG, GET3, MT-ND4, MYBPC1, NEB, PDLIM3, SMTNL1, SYNPO2, TNNT1, UCHL1
Column: 12864_2021_Article_7758.nxml--Cellular_location_process
Caption: WB with increased DEG for 34 transcripts and decreased for 13 (Fig. 1B). The log**2**  Significantly DE annotated genes with a log2 FC > 2 in MFM WB compared to control WBTranscription factorsNR4A2GADD45GATF3CEBPDThiol-dependentOTUD1Immune responseCell-cell interactionsErythrocyteHBB

Genes (6): ATF3, CEBPD, GADD45G, HBB, NR4A2, OTUD1
Column: 12864_2021_Article_7758.nxml--Function

Paper: PMC8194174
